Paper: PMC4296913
Gene lists read by software from the paper's tables and supplementary files (Rummagene). Names were converted to human gene symbols, whatever the organism studied; row order is not kept.

Column: dddt-9-465.nxml--Formula
Caption: acceptable pharmacopeia limits as per USP (United State Pharmacopoeia) 27. Results are summarized in **Table 3**  Characterization of hydrophilic properties of SC sublingual tabletsF1F2F3F4F5F6F7F8F9F10F11F12
Genes (10): F8, F10, F2, F11, F12, ATP5PF, F3, F5, F9, F7
